Paper: PMC12287409 (part 1 of 2)
Gene lists read by software from the paper's tables and supplementary files (Rummagene). Names were converted to human gene symbols, whatever the organism studied; row order is not kept.

Column: 44319_2025_500_MOESM3_ESM.xlsx-nonessential_genes_studies-MacArthur_PMID_22344438
Genes (95): AARSD1 ABCA7 ABCB5 ABHD14B ACSL6 AGAP1 AKR1E2 AMPD1 APOL4 ASCC1 ATP6V1G3 BID BPHL CALML4 CAPN11 CAPS2 CARD8 CBR1 CBY2 CCDC7 CDK20 CLYBL CNKSR1 CNTN2 COBL COL16A1 CPNE1 CYP2C18 CYP3A43 CYP4B1 DEFB128 DHDH DNAH14 DNAH8 EFCAB6 GAB4 GDPD4 GLT6D1 GPRC6A GSDMB GUCA1C HID1 HIF3A HSD17B13 JAZF1 KLK12 LCN10 LGALS8 LMO7 MOGAT1 MS4A12 MS4A14 MST1R MYO15B NDUFV2 NDUFV3 NOX5 NPEPL1 NUDT13 NUDT8 P2RX5 PCDHGC5 PKD1L2 PKD1L3 PKD2L1 PLA2G4D PPIG PTCHD3 RAET1E SDR42E1 SEC14L4 SIGLEC10 SLC22A14 SLC6A18 SNX31 SPMAP2 SPTBN5 STAU1 STK31 SUSD1 TAAR2 TBC1D31 TDG TIAM2 TNK1 TPM2 TREM2 TRIM38 UNC93A USP50 XIRP2 YME1L1 ZNF211 ZNF3 ZNF474

Column: 44319_2025_500_MOESM3_ESM.xlsx-nonessential_genes_studies-Lim_PMID_25078778
Genes (80): A4GNT ABCB5 AGMO AKNAD1 ARHGEF37 ATP10B ATP2C2 C1orf56 CALHM2 CCDC78 CCL26 CDKL2 CFAP100 CFHR2 CLCN1 CLDN20 CLYBL COL9A2 CRISP1 DNAH7 DNAJB7 DPYD DUOX2 EFCAB3 EFCAB5 ELMO3 EPPK1 FANCM FCHSD1 FGL1 FUT2 GBP5 GCA GCNT3 GPLD1 GPR151 HERC6 HTR2B HTRA4 IFNA5 IFNE LGALS8 LIPK LPA MRO MS4A2 MSS51 MYCT1 NDUFA5 NLRP13 OBSCN P4HA3 PADI1 PCDHA3 PDE11A PHKB PLCB2 PNPLA7 POM121L12 PRPH PRPS1L1 PTCHD3 RBM48 RIPOR3 SELP SERPINA10 SERPINA12 SLC17A4 SLFNL1 SOHLH1 SPATS2 SPHK2 TBPL2 TSFM WDR27 ZMYM5 ZNF544 ZNF571 ZNF763 ZNF772

Column: 44319_2025_500_MOESM3_ESM.xlsx-nonessential_genes_studies-Sulem_PMID_25807282
Genes (1137): A4GNT AADAC AARD ABCA13 ABCB5 ABCB6 ABCC11 ABCC12 ABCC2 ABCC6 ABHD14B ABHD15 ABHD4 ABL2 ABLIM1 ABTB1 ACACB ACAD11 ACADL ACADSB ACCSL ACOT11 ACOT6 ACOT8 ACOX2 ACOXL ACSF3 ACSM2A ACSM3 ADAM2 ADAM20 ADAM32 ADAMTSL3 ADAMTSL4 ADCK1 ADCK2 ADGRD2 ADGRE1 ADGRE2 ADGRF3 ADGRG7 ADGRV1 ADORA3 ADRA1A AEBP1 AFM AFMID AFP AGBL1 AGBL2 AGMO AGR3 AHCTF1 AHI1 AIRE AK8 AKR1A1 AKR1C3 ALDH1B1 ALDH2 ALDH9A1 ALOX15 ALS2CL AMPD3 AMZ2 ANGPTL6 ANGPTL7 ANKAR ANKRD27 ANKRD30A ANKRD42 ANKRD50 ANLN ANO2 ANO5 ANO6 ANO7 AOAH AOC2 AP1G2 AP1M2 APIP APLF APLP2 APOBEC1 APOC3 APOH APPL2 AQP8 ARHGAP40 ARHGEF37 ARHGEF39 ARID4A ARID4B ARL11 ARMH4 ASAH2 ASB4 ASB6 ASCC1 ASIC3 ASPH ASPSCR1 ATG4C ATP1A4 ATP2C2 ATP5MK ATP7B ATP8A1 ATP8B3 ATPSCKMT AUNIP AURKC AZU1 BABAM2 BCAS1 BDKRB1 BFSP1 BLZF1 BNIP5 BORA BRD10 BRF2 BTN2A1 BTNL8 BTNL9 C10orf53 C11orf21 C11orf96 C14orf93 C17orf107 C17orf58 C19orf25 C19orf44 C1QTNF8 C1orf141 C1orf185 C1orf56 C2 C22orf23 C2CD3 C2orf76 C3orf52 C6orf163 C6orf52 C8orf34 C9 C9orf85 CABP4 CALHM2 CAPG CAPN5 CAPN9 CAPS2 CARD14 CARS2 CASP12 CATSPERE CATSPERQ CBARP CBLC CCDC121 CCDC125 CCDC142 CCDC146 CCDC154 CCDC17 CCDC171 CCDC175 CCDC178 CCDC38 CCDC39 CCDC63 CCDC66 CCDC7 CCDC73 CCDC83 CCDC87 CCHCR1 CCL26 CCR5 CCSER2 CCT6B CCT8L2 CD163L1 CD177 CD1B CD300LB CD33 CD44 CD48 CD5L CD68 CD9 CDC7 CDCA2 CDK18 CDKAL1 CDKL2 CDNF CDRT15L2 CDRT4 CEACAM3 CELSR1 CEP164 CEP19 CEP78 CES1 CFAP100 CFAP119 CFAP141 CFAP144 CFAP251 CFAP46 CFAP96 CFH CFHR3 CFHR5 CHFR CHGB CHIA CHRM2 CHRNA2 CHST6 CHURC1-FNTB CIMAP2 CIMIP2A CIMIP7 CIZ1 CLCA2 CLEC12A CLEC4M CLN5 CLPSL1 CNBD2 CNGB3 COL6A5 COL6A6 COL9A2 COQ2 COX18 COX6B2 CPA4 CR2 CRIM1 CRNKL1 CROT CSH2 CSNK2A3 CSPP1 CST9L CTSW CUL4A CUL9 CUTA CUZD1 CWH43 CXCL6 CXCR1 CYB561A3 CYBC1 CYP26C1 CYP2A13 CYP2C19 CYP2C8 CYP2D6 CYP3A4 CYP3A43 CYP3A5 CYP4A22 DAPL1 DCD DCDC2B DCHS2 DDTL DDX11 DEGS1 DGAT2 DHRS13 DHRS7B DHRS9 DHX57 DIXDC1 DLEC1 DLGAP5 DMBT1 DNAH1 DNAH11 DNAH14 DNAH3 DNAH6 DNAJC22 DNAJC28 DNHD1 DOCK10 DOCK3 DOLK DPEP2 DPPA4 DQX1 DRC11 DSC2 DUOX1 DUOX2 DUS4L DUSP18 DUXA EBLN2 ECE2 ECH1 ECHDC2 ECI1 ECI2 ECM2 ECT2L EFCAB5 EFCAB6 EFCC1 EGFL7 EGFL8 EHBP1L1 EHHADH EIF5A2 EIF5B ELMO3 EME2 ENO4 ENPEP ENTHD1 EPB41L2 EPB41L4A EPHA1 EPHA6 EPX ERAP1 ERAP2 ERCC1 ERI2 ERICH6 ERMARD ERO1B ERV3-1 ESF1 ESYT2 ETFBKMT EXTL1 FAM111A FAM111B FAM117B FAM149B1 FAM186A FAM194C FAM221A FAM228B FAM234A FAM53C FAM81B FAM90A1 FANCG FANCI FANCL FANK1 FASTKD1 FBXL4 FBXO43 FBXW10 FBXW8 FCGBP FCHSD1 FCN3 FCRL4 FCRL6 FGGY FIBCD1 FKBP7 FLCN FLVCR2 FNDC1 FNDC8 FNDC9 FOLR1 FOXL2NB FRMD1 FRMD3 FSIP1 FYB2 GABPB1 GALNT10 GALR2 GARIN2 GARIN4 GBP1 GBP4 GBP5 GC GCKR GCN1 GDAP1 GDPD5 GGA3 GGN GH2 GIMAP8 GJA10 GJB6 GLYATL2 GNAT3 GNLY GNRH2 GOLGA6C GP1BA GP6 GPATCH2L GPLD1 GPR18 GPRC5B GPRC5D GRAMD2A GRIN3B GRIP2 GSDMA GSTM2 GSTM4 GTF2F1 GUCA1C GZMA H3C6 H4C2 HACD4 HAP1 HAVCR1 HBS1L HCN1 HEATR6 HEATR9 HELB HENMT1 HEPHL1 HERC2 HFM1 HK3 HLA-DQB1 HLA-G HMCN1 HNRNPA1L2 HOOK1 HOPX HORMAD1 HOXD10 HOXD11 HPS1 HRC HRCT1 HSD17B8 HSF2BP HSPA6 HYKK ICAM1 IDI2 IFI35 IFI44 IFI44L IFIH1 IFNA5 IFNK IFNL2 IFRD1 IGF2 IGFN1 IGIP IGLL5 IGSF10 IGSF22 IGSF5 IL16 IL17RC IL31RA IL33 IMPG1 INF2 INSL6 INSRR INVS IQCC ISM2 ITGA11 ITGAD ITGAE ITGB3BP ITGB6 ITIH5 ITPR3 ITPRID1 IVD JAGN1 JMJD7 JSRP1 KANK3 KANK4 KATNIP KAZALD1 KBTBD13 KCNIP2 KCNK16 KCTD18 KCTD19 KIAA0586 KIAA0930 KIF19 KIR3DL1 KLHDC1 KLHL33 KLHL35 KLK10 KLLN KLRF1 KRT33B KRT73 KRT75 KRT76 KRT82 KRT83 KRTAP10-4 KRTAP13-1 KRTAP21-2 L3MBTL4 LDHAL6A LEMD1 LGALS12 LGALS2 LHCGR LILRA2 LILRA3 LILRB3 LIMK2 LINS1 LIPJ LIPM LMNTD1 LPA LPO LRCH3 LRIG3 LRP1B LRRC39 LRRC55 LRRC71 LRRC74A LRRD1 LRRIQ3 LRTM1 LRTOMT LSMEM2 LSR LTB4R2 LTC4S LTK LTN1 M1AP MAGEF1 MAJIN MAMDC4 MAN2C1 MAP10 MAP3K6 MAPDA MAST3 MATN2 MBP MC1R MCPH1 MCU ME1 MEAK7 MEDAG MEGF11 MEGF6 MEI1 METTL21A MFNG MFSD1 MGAM MICAL1 MICAL2 MICAL3 MICB MICU2 MINK1 MLH3 MLKL MLNR MMP1 MMP10 MOGAT1 MPI MPIG6B MPO MPP4 MPPE1 MRGPRE MRNIP MRO MROH2B MROH5 MRPL39 MSR1 MSS51 MST1 MTNAP1 MTNR1A MTRES1 MUC13 MUC15 MUC16 MUC22 MUC6 MUC7 MYBPH MYCBP2 MYCBPAP MYCT1 MYEF2 MYH13 MYH15 MYH4 MYL4 MYO18B MYO1A MYO3B MYO5C MYO7B MYOM2 NAA16 NAA38 NAPEPLD NAV2 NBPF6 NCAM2 NCKAP5 NEIL1 NEURL2 NHERF4 NIBAN1 NINL NIPSNAP3A NLRP1 NLRP12 NLRP13 NLRP14 NLRP4 NLRX1 NME1 NMI NOD2 NOL3 NOX5 NPC2 NPHP3 NPL NR1I2 NRAP NSUN5 NTSR2 NUDT13 NUP107 NUP214 NXPE2 OAS3 OBSCN OCM ODF2L OGFOD3 OLFM4 OLFML2A OLFML2B OR10C1 OR10R2 OR10V1 OR10Z1 OR2A14 OR2D2 OR2G6 OR2M3 OR2T27 OR2T34 OR4D1 OR4D10 OR4D6 OR4F17 OR4M1 OR51B5 OR51G1 OR51I1 OR51T1 OR52A5 OR52H1 OR52K1 OR52M1 OR52N2 OR56B1 OR5AP2 OR5B12 OR5P3 OR6C1 OR6K2 OR6P1 OR7E24 OR8K3 OSGEPL1 OTOF OTOP1 OXA1L OXGR1 OXR1 P2RX6 P2RX7 P2RY2 P3H2 PACRG PACRGL PADI2 PADI4 PAH PANK1 PAPLN PARP4 PARPBP PASK PCDH15 PCDHA3 PCDHA6 PCDHB11 PCDHB13 PCDHB7 PCDHGB5 PCK2 PCM1 PDE11A PDE1A PDE5A PDGFRL PDIA2 PDIA3 PEAR1 PER3 PGC PGLS PGM1 PGPEP1L PHC2 PHKB PIGZ PIK3C2G PIP5KL1 PIWIL3 PKD1L1 PKD1L2 PKD1L3 PKHD1L1 PLA2G2A PLA2G4D PLA2R1 PLAAT1 PLAAT5 PLCB2 PLEKHA4 PLIN4 PLIN5 PLPP2 PNPLA1 PNPLA7 PODNL1 POLN POLQ POTEA POU6F2 PPEF2 PPIC PPL PPP1R36 PPP1R3A PPP1R3D PPP1R42 PPP2R5E PRB1 PRB4 PRDM2 PRKACB PRKAG3 PRKCH PRKCQ PRPH PRR29 PRSS48 PRTFDC1 PSMB11 PTGER3 PTGS1 PTPMT1 PTPN12 PTPRH PTTG2 PUSL1 PXDNL PXK PYGM PZP QPCTL QTRT2 RABL2A RAC1 RAD21 RAD52 RAD9B RANBP17 RANGRF RAPGEF6 RASEF RBKS RBM43 RBM44 RC3H1 RCAN1 RECQL5 RETSAT RFX8 RGS11 RGS12 RHBDD3 RHEX RIGI RIMBP3 RIOX2 RIPK3 RLBP1 RMND5B RNASE9 RNASEL RNF186 RNF213 RNF217 RNF40 ROPN1L RORC RP1L1 RP9 RPL3L RPUSD1 RRP15 RSKR RUBCN S100A3 S100Z SACK1A SAMD4A SAMD9 SARDH SAXO1 SAXO2 SBK2 SCGB1C1 SCN7A SCNN1A SCP2D1 SCRN3 SEC16B SELENOP SEMG2 SEPTIN1 SERPINA10 SERPINA12 SFI1 SFRP5 SFXN2 SFXN3 SH2D4A SH3BGR SH3GL1 SH3TC1 SH3YL1 SHISAL2B SI SIAE SIGLEC1 SIGLEC5 SIGLEC9 SIGLECL1 SIRT5 SLC13A1 SLC16A8 SLC1A2 SLC22A11 SLC22A14 SLC22A16 SLC22A24 SLC22A25 SLC25A2 SLC26A5 SLC27A6 SLC2A7 SLC30A3 SLC34A1 SLC39A7 SLC3A1 SLC49A3 SLC5A10 SLC5A11 SLC5A4 SLC60A2 SLC6A19 SLC6A7 SLC75A1 SLC9A9 SLC9B1 SLCO4A1 SLFN12L SLFNL1 SMCO1 SMIM1 SNAPC1 SNRPN SNX31 SOHLH1 SOSTDC1 SPAG16 SPAG5 SPAG6 SPATA31E1 SPATA33 SPHK1 SPNS3 SPP1 SPTBN5 SSC4D SSH3 STAB2 STARD4 STARD9 STK11IP STK33 STOM SULT1C3 SULT1C4 SVIP SYCE1L SYDE2 SYNE2 SYNGR2 SYNJ1 SYNM SYT15 SYT8 SYTL2 SYTL3 TAC4 TACR1 TAP2 TAS1R1 TAS2R3 TAS2R46 TCAP TCHP TCP10L TDRD9 TEAD4 TEKTIP1 TEKTL1 TESPA1 TEX15 TFF3 TGM1 TGM4 TGM5 THAP5 THAP8 THAP9 THPO THSD7B TJAP1 TKTL2 TLCD5 TLR10 TMC2 TMC3 TMED10 TMED3 TMEM106C TMEM134 TMEM177 TMEM179B TMEM186 TMEM207 TMEM209 TMEM230 TMEM273 TMEM63C TMPRSS12 TMPRSS15 TMPRSS3 TMPRSS9 TNC TNFRSF10C TNFSF18 TOGARAM2 TOP1MT TP53AIP1 TPD52L3 TPP1 TPRG1L TPTE2 TRIM14 TRIM31 TRIM38 TRIM48 TRIM58 TRIM63 TRIM64B TRIOBP TRMT2A TROAP TRPA1 TRPM4 TRPV3 TSLIG3C TSPAN32 TSPEAR TST TTC24 TTC33 TTC38 TUBB1 TVP23B UBA6 UBXN10 UBXN11 UBXN8 UCK1 ULBP3 ULK4 UNC93A UQCC6 USP39 USP45 USP50 USP54 USP6 VARS2 VEPH1 VIT VMAC VN1R2 VPREB1 VPS50 VSIG8 VSX1 WARS2 WASHC2C WDR27 WDR31 WDR41 WDR5B WDR64 WDR87 WDR90 WHRN WNK4 WRN XAF1 XIRP2 YIPF1 YY1AP1 ZBBX ZBED11 ZC3H8 ZCCHC4 ZCWPW2 ZDHHC18 ZFAND1 ZFP2 ZFP69 ZFP91 ZGRF1 ZKSCAN4 ZMAT3 ZMYM5 ZMYND15 ZNF135 ZNF160 ZNF169 ZNF175 ZNF180 ZNF212 ZNF225 ZNF226 ZNF229 ZNF266 ZNF343 ZNF418 ZNF419 ZNF426 ZNF429 ZNF454 ZNF484 ZNF534 ZNF543 ZNF544 ZNF552 ZNF556 ZNF577 ZNF583 ZNF599 ZNF623 ZNF648 ZNF655 ZNF660 ZNF662 ZNF676 ZNF70 ZNF700 ZNF749 ZNF75A ZNF772 ZNF774 ZNF793 ZNF808 ZNF836 ZNF841 ZNF860 ZNF92 ZNF99 ZP1 ZP3 ZPBP ZPBP2 ZRANB3 ZSCAN31 ZSWIM7

Column: 44319_2025_500_MOESM3_ESM.xlsx-nonessential_genes_studies-Lek_PMID_27535533
Genes (1732): A2M A2ML1 A3GALT2 A4GNT AADACL2 ABCA10 ABCA13 ABCA5 ABCA7 ABCA8 ABCA9 ABCB5 ABCC11 ABCC12 ABCC2 ABCC6 ABCG2 ABHD12B ABHD14B ABHD15 ABHD18 ABHD4 ABI3BP ABLIM1 ACACB ACAD11 ACADL ACBD7 ACOT13 ACOT8 ACOX3 ACOXL ACSBG2 ACSF3 ACSM1 ACSM2A ACSM2B ACSM3 ACSM4 ACTR3C ADAM2 ADAM20 ADAM8 ADAMTS17 ADAMTS8 ADAP2 ADCK2 ADGRG7 ADHFE1 ADPRH ADPRHL1 ADSS1 AGAP6 AGBL1 AGBL2 AGMO AHCTF1 AHNAK2 AIF1 AIM2 AIMP2 AKAP1 AKAP3 AKNAD1 AKR1C1 AKR1C3 AKR1E2 ALDH1A1 ALDH1B1 ALDH1L1 ALDH1L2 ALDH2 ALG10B ALG12 ALLC ALOX15 ALPK1 ALS2CL AMY1A AMZ2 ANGPTL5 ANKAR ANKHD1 ANKHD1-EIF4EBP3 ANKK1 ANKMY1 ANKRD22 ANKRD30A ANKRD35 ANKRD53 ANO5 ANO6 ANO7 ANP32E ANXA5 AOAH AOC2 AOC3 AOPEP AP1G2 APH1A APIP APOBEC1 APOBEC3A APOBEC3B APOBEC3G APOBEC3H APOL1 APOL3 ARAP1 ARAP2 ARHGAP11B ARHGAP19 ARHGEF37 ARID3A ARID4A ARL11 ARMC5 ART5 ASAH2B ASB15 ASB17 ASB8 ASMTL ASPM ASPSCR1 ASTE1 ASTL ATAD3C ATG4C ATP10B ATP11A ATP12A ATP13A5 ATP2C2 ATP5MK ATP8B3 ATPSCKMT ATR ATRN ATXN3 AZU1 B4GALNT2 BAIAP2L2 BCAM BDH1 BDKRB1 BDKRB2 BID BIN3 BLOC1S5 BMAL2 BMP1 BOLL BPHL BPIFA3 BPIFB3 BPIFB6 BRD8 BRICD5 BROX BRPF3 BTN2A1 BTN3A2 BTN3A3 BTNL2 BTNL3 BTNL8 BTNL9 C10orf53 C12orf60 C16orf86 C18orf21 C1QTNF8 C1QTNF9B C1orf105 C1orf141 C1orf216 C1orf56 C1orf87 C20orf141 C20orf96 C22orf15 C22orf23 C3orf62 C4A C4orf33 C4orf46 C4orf50 C4orf51 C6 C9 C9orf152 C9orf43 CABYR CACNG5 CALHM2 CAMK1 CAMKV CAPG CAPN11 CAPN12 CAPN9 CARD18 CARD6 CARD8 CARD9 CARS2 CASP5 CATSPER2 CATSPERT CAVIN3 CBX2 CBY2 CC2D2B CCDC110 CCDC121 CCDC125 CCDC13 CCDC141 CCDC146 CCDC148 CCDC150 CCDC191 CCDC27 CCDC32 CCDC39 CCDC60 CCDC63 CCDC66 CCDC7 CCDC74B CCDC81 CCDC83 CCHCR1 CCKAR CCL26 CCL4 CCND3 CCNI2 CCNL2 CCT6B CD109 CD177 CD180 CD1B CD1E CD22 CD33 CD36 CD5L CD96 CDADC1 CDC20B CDC7 CDH19 CDH23 CDHR5 CDK11A CDK15 CDK18 CDKL2 CDKL4 CDYL CEACAM19 CEACAM4 CEACAM7 CELA1 CELA2B CELSR1 CEP15 CEP152 CEP57L1 CEP72 CEP89 CES1 CES3 CES5A CFAP119 CFAP210 CFAP276 CFAP299 CFAP43 CFAP58 CFAP61 CFAP90 CFAP92 CFAP95 CFHR1 CFHR2 CFHR3 CGB7 CGNL1 CGRRF1 CHCHD10 CHD1L CHGA CHI3L2 CHIA CHIT1 CHLSN CHMP4A CHMP4C CHPF2 CHRFAM7A CIB3 CIBAR2 CIMAP1C CIMAP2 CIMIP2A CIMIP4 CIROZ CIT CKMT1B CLCN1 CLDN15 CLDN20 CLEC10A CLEC11A CLEC12B CLEC18A CLEC18B CLEC4D CLEC7A CLHC1 CLIP1 CLRN1 CLYBL CMA1 CMKLR2 CNDP1 CNGB3 CNKSR1 CNMD CNTLN CNTN2 CNTN6 CNTRL COCH COL15A1 COL16A1 COL6A2 COL6A5 COL6A6 COL7A1 COL9A2 COQ10A COQ9 CORIN COX6B1 CPAMD8 CPN2 CPNE1 CPO CPPED1 CPVL CPXM2 CR1 CR1L CREM CRISP1 CRNKL1 CROT CRYBA4 CRYGA CRYGD CRYGN CRYM CRYZ CSH1 CSHL1 CSKMT CST2 CST9L CSTA CSTL1 CTRB2 CTSA CTSE CTSW CTU2 CUBN CUEDC1 CUL9 CWH43 CXCL6 CYB5R5 CYFIP2 CYP2A6 CYP2A7 CYP2C18 CYP2C19 CYP2C8 CYP2D6 CYP2F1 CYP39A1 CYP3A43 CYP3A5 CYP4A22 CYP4B1 CYP4F2 CYP4Z1 CYYR1 CZIB DAOA DBI DCAF13 DCAKD DCDC2B DCHS2 DCLRE1A DCP1A DDHD2 DDIT4L DDTL DDX27 DDX41 DDX60 DEDD DEFA4 DEFB116 DEFB119 DEFB126 DEFB128 DEFB132 DENND10 DEPDC7 DET1 DGAT1 DHDH DHRS1 DIPK1B DMAC2L DMBT1 DMGDH DNAAF1 DNAH10 DNAH14 DNAH17 DNAH2 DNAH3 DNAH5 DNAH7 DNAH8 DNAI1 DNAJC28 DNASE2B DNHD1 DOCK6 DOK2 DOK3 DPEP2 DPRX DPY19L2 DPYD DQX1 DRAP1 DRC1 DTNB DTNBP1 DUOX2 DUOXA2 DUS1L DUSP16 DUSP7 DUXA DYDC2 DYNLT2 DYNLT5 DYRK3 DYRK4 DYTN ECD ECRG4 ECT2L EEF2KMT EFCAB13 EFCAB3 EFCAB5 EFCAB6 EFHB EGF EGFL8 EHHADH EIF4EBP3 EIF4G1 ELAC2 ELMO3 ELSPBP1 EME2 ENDOV ENOSF1 ENPEP ENTHD1 EOGT EP400 EPAS1 EPN3 EPPK1 EPSTI1 EPX EPYC ERAP1 ERAP2 ERCC1 ERGIC1 ERMARD ERV3-1 ESD ESYT2 ETFBKMT EVI2A EVI5 EVPL EXO1 EXO5 EXOC3L1 F11 FAM135A FAM13A FAM151A FAM153A FAM162B FAM181A FAM187B FAM221A FAM47E-STBD1 FAM81B FAN1 FANCA FASTKD1 FBLN7 FBN3 FBXO27 FBXO40 FBXW10 FBXW10B FBXW2 FBXW8 FCAR FCER2 FCGBP FCGR2A FCHSD1 FCN3 FCRLB FCSK FER1L6 FGF1 FGFBP1 FGFBP2 FGFR3 FGGY FGL1 FIBCD1 FLG FLG2 FMN2 FMNL1 FMO1 FMO2 FMO4 FN3KRP FNDC7 FOLR1 FOXP2 FPGT-TNNI3K FREM1 FRG2B FRK FRMD1 FRMD4A FUT2 FUT6 G6PC2 GAB4 GABPB1 GABRR1 GADL1 GAL3ST2 GAL3ST4 GALK2 GALNT8 GARIN1B GARIN5A GAS2L2 GATD3 GBGT1 GBP3 GBP4 GBP7 GCA GCAT GCFC2 GCSAML GDF15 GDPD4 GEN1 GGT1 GH1 GH2 GHRHR GIMAP6 GJB4 GJB7 GLB1L2 GLT6D1 GLYCTK GMIP GML GMPR GNLY GOLGA6B GOLGA6D GOLGA8S GOLIM4 GOT1L1 GP6 GPATCH2L GPR142 GPR160 GPR180 GPR39 GPRC5A GPRIN1 GPSM2 GRIK4 GRIN3A GRIN3B GRK4 GRK7 GRM6 GRP GRTP1 GSDMC GSDME GSG1 GSTA3 GSTA5 GSTM4 GSTT2 GUCA1C GUF1 GXYLT2 GYPB H6PD HABP2 HACD4 HAP1 HAS1 HAVCR1 HBP1 HEATR4 HECTD3 HELB HELZ2 HEPHL1 HERPUD1 HGFAC HHIPL1 HHIPL2 HINT1 HK3 HKDC1 HLA-A HLA-B HLA-C HLA-DPA1 HLA-DQA2 HLA-DRA HLA-G HMMR HMOX2 HPR HPS3 HPSE HRG HRNR HSD17B1 HSD17B13 HSD17B8 HSPA1L HTN3 HTR2B HTR3A HTR3C HTR3D HTR4 HTRA4 HYAL3 HYI HYKK ICA1L IDI2 IDO2 IFI27L1 IFI35 IFIH1 IFIT1 IFIT5 IFNK IFT80 IGF2 IGF2R IGFN1 IGLL1 IGSF10 IGSF8 IKBIP IL16 IL17F IL17RC IL33 IL34 IL3RA INPP5J INSL4 INSL6 IQCE IQCH IQGAP3 IRAK2 IRAK3 IRF3 ISYNA1 ITFG2 ITGA7 ITGAD ITIH1 ITPRID1 ITPRIP ITSN2 JAK1 JHY KANK4 KAT5 KATNIP KBTBD12 KCNAB1 KCNAB3 KCNK16 KCNK18 KCNMB3 KCTD10 KCTD18 KHNYN KIAA0753 KIAA0930 KIAA1586 KIAA1755 KIF17 KIF20B KIF24 KIF27 KIR2DL1 KIR3DL1 KIR3DL3 KIRREL2 KLC3 KLHDC9 KLHL25 KLK10 KLK12 KLK13 KLK14 KLK3 KLK4 KLK6 KLKB1 KLRC2 KLRC3 KMT2E KNG1 KRABD2 KRT24 KRT26 KRT27 KRT31 KRT36 KRT37 KRT4 KRT6C KRT73 KRT74 KRT76 KRT77 KRT79 KRT8 KRT82 KRT83 KRT9 KRTCAP3 KTN1 L1TD1 L3MBTL2 LACRT LAD1 LAMA1 LAMB4 LANCL1 LASP1 LCE5A LCMT1 LCN10 LCN12 LCN9 LDHB LDHD LDLR LDLRAD1 LEFTY1 LENG1 LETM2 LGALS3 LGALS8 LGALS9C LILRA1 LILRA2 LILRA3 LILRA4 LILRA6 LIPC LIPH LIPJ LLPH LMCD1 LMF2 LMO7 LOXL4 LPA LPCAT3 LPIN1 LPIN3 LRIT1 LRRC27 LRRC28 LRRC31 LRRC34 LRRC37A2 LRRC39 LRRIQ3 LRTM1 LRWD1 LTF LURAP1 LVRN LY6K LYZL2 MACC1 MAD2L2 MADD MAMDC4 MAML3 MANEA MAP3K4 MAP3K6 MATN4 MAVS MAZ MBIP MBL2 MCC MCF2L MCM9 MCOLN3 MDP1 ME1 MED13 MED16 METTL13 METTL22 METTL24 METTL27 METTL2B MGAM MGST1 MICAL1 MICAL2 MIEF2 MIEN1 MIER3 MIPOL1 MISO1 MLANA MLF1 MLH1 MMP1 MMP10 MMP25 MMP27 MNS1 MOCOS MOG MOGAT1 MOGS MOK MOXD1 MPO MPRIP MRGPRX3 MRNIP MRO MROH2B MROH6 MROH7 MROH8 MRPL27 MRPS18A MRPS7 MRTFB MS4A12 MS4A2 MS4A6A MSH3 MSLN MSRB2 MSS51 MST1 MST1R MTERF2 MTERF4 MTFR2 MTMR6 MTNAP1 MUC1 MUC17 MUC6 MUCL1 MUTYH MXD3 MYBBP1A MYBPC2 MYDGF MYEF2 MYEOV MYF6 MYH1 MYH13 MYH8 MYL7 MYO15A MYO1A MYOC MYOF MYOM2 MYOM3 NAA38 NAAA NAALAD2 NAIP NAT8 NBEAL1 NBN NBPF14 NBPF15 NBPF9 NCF4 NCK1 NCOR1 NDUFV2 NEIL1 NEK4 NEK7 NEU2 NEURL2 NEUROD1 NFX1 NHP2 NIBAN3 NID1 NINL NIPSNAP3A NIPSNAP3B NLRC3 NLRP12 NLRP13 NLRP14 NLRP2 NLRP9 NMRAL1 NMUR2 NOC4L NOL3 NOMO3 NOP16 NOP53 NOP9 NOX3 NOX5 NPC2 NPIPB11 NPNT NPSR1 NQO2 NRG3 NRG4 NT5C1B NT5C1B-RDH14 NTSR2 NUCLEOLIN NUDT13 NUDT17 NUDT7 NUDT8 NUGGC NUP210 NUP214 NUP43 NUP85 NWD1 OARD1 OAS1 OAS3 OASL OBP2B OBSCN OC90 OCEL1 OCM ODF1 OGFOD3 OLFM4 OLFML1 OLFML2B OPA3 OPN4 OPRPN OR13A1 OR51E1 OR51E2 OR8G1 OR8S1 ORAI1 OSBPL1A OSMR OTOP3 OXGR1 P2RX2 P2RX3 P2RX5 P2RX6 P2RX7 P4HA3 PAAF1 PACC1 PADI1 PAM PAPLN PARP2 PARP3 PARPBP PASK PCDHA10 PCDHA7 PCDHA8 PCDHGA10 PCDHGA12 PCDHGA3 PCDHGA7 PCDHGA8 PCDHGB1 PCDHGB6 PCK2 PCSK6 PDE11A PDE1A PDE4B PDE4C PDE6G PDIA2 PDZRN3 PER3 PEX12 PEX5 PFKP PGA4 PGA5 PGAM2 PGM1 PGPEP1L PHACTR4 PHB2 PHETA2 PHKG2 PHRF1 PI15 PIGQ PIK3C2G PIK3R6 PINX1 PIP PIPOX PITRM1 PIWIL3 PKD1L2 PKD2L1 PKHD1L1 PKP4 PLA2G2C PLA2G4C PLA2G4D PLA2G7 PLA2R1 PLAAT1 PLCB2 PLCXD1 PLEKHG1 PLEKHG2 PLEKHG7 PLIN4 PLTP PLXND1 PMFBP1 PNLIPRP1 PNLIPRP2 PNLIPRP3 PNPLA7 POGLUT3 POLM POLN POLQ POLR2F POMT1 PON2 POTEH POTEI POU6F2 PPAN PPAN-P2RY11 PPEF2 PPIC PPID PPL PPP1R3A PPP1R42 PPP2R1B PPP2R3A PPY PRAM1 PRAMEF18 PRAMEF2 PRAMEF7 PRB1 PRB2 PRB4 PRDM12 PRDM7 PREX2 PRICKLE4 PRIMPOL PRODH PRPH PRR14L PRSS12 PRSS35 PRSS50 PRSS54 PRSS57 PRUNE2 PSCA PSG1 PSG11 PSG2 PSG4 PSG6 PSG8 PSG9 PSMA1 PSMC6 PSORS1C2 PSTPIP1 PTCHD3 PTGDR PTGER3 PTH2R PTK2B PTN PTPN22 PTPN4 PTPRH PTPRN2 PTX4 PVRIG PXDNL PXMP2 PXN PYCR3 PYGL PZP QRICH2 QTMAN R3HDM4 RABEPK RABL2A RAD51AP1 RAD52 RAD9B RAI1 RANBP1 RANBP3L RANGRF RAP1B RASSF6 RBKS RBM26 RBM43 RBPJL RCAN3 RDH16 RDM1 RECQL RECQL4 REG3G RELA REM1 RERGL RETSAT REXO4 RFC1 RFESD RFPL1 RGL4 RGPD4 RGPD8 RGS11 RGS22 RHBDD3 RHBG RHD RHEX RHOC RHOT2 RIGI RIOX2 RIPOR3 RMDN1 RNASE2 RNASE3 RNASEL RNF17 RNF207 RNF213 RNF32 ROPN1B ROS1 RP1L1 RPS6KL1 RPTN RRH RSAD1 RSAD2 RSBN1 RSKR RSPH10B RSPH6A RSRP1 RTKN2 RTP1 RTP4 RUBCNL RUFY4 RWDD2A RXFP1 RYR3 S100A3 S1PR3 SAA1 SACK1A SAMD11 SAMD14 SAMD9 SAMD9L SARM1 SASS6 SAXO1 SAXO2 SAXO4 SCAMP1 SCAND3 SCEL SCGN SCOC SCRN3 SCUBE2 SDHAF4 SDR42E1 SDSL SEC14L3 SEC14L4 SEC31A SEH1L SELENOO SELP SEMA4C SEMG2 SEPTIN10 SERGEF SERHL2 SERPINA10 SERPINA12 SERPINA3 SERPINA4 SERPINA9 SERPINB11 SERPINB13 SERPINB3 SETMAR SFI1 SFTPD SFXN2 SFXN3 SH2D1B SH2D4A SH3BGR SH3TC1 SH3YL1 SHCBP1L SHISA5 SHISAL2A SHPK SIDT1 SIGLEC1 SIGLEC10 SIGLEC14 SIGLEC5 SIGLEC7 SIGLECL1 SIN3B SIRPG SIX5 SLA2 SLAMF8 SLC12A8 SLC13A1 SLC17A4 SLC17A9 SLC22A1 SLC22A10 SLC22A11 SLC22A12 SLC22A14 SLC22A25 SLC25A13 SLC25A21 SLC25A40 SLC25A48 SLC27A6 SLC28A1 SLC2A11 SLC2A7 SLC33A2 SLC35G2 SLC39A2 SLC39A5 SLC3A1 SLC4A10 SLC52A2 SLC5A4 SLC5A9 SLC60A2 SLC67A2 SLC6A13 SLC6A18 SLC6A20 SLC9B1 SLCO1B1 SLCO1B3 SLFN13 SLFN5 SLFNL1 SMPD2 SNAPC1 SNX31 SNX32 SOAT1 SOFU1 SOHLH1 SPAG5 SPAG8 SPAM1 SPATA12 SPATA31A6 SPATA31G1 SPATA4 SPATC1 SPATS2 SPHK1 SPIRE2 SPMAP2 SPNS3 SPTBN5 SSMEM1 ST3GAL5 ST6GALNAC4 ST7L STAB2 STARD6 STEAP1B STEAP3 STEAP4 STK10 STK31 STOML3 STPG1 STUB1 STX19 SUCO SULT1A1 SULT1A2 SULT1C4 SUMF2 SUSD2 SYDE1 SYNM SYTL2 TAAR2 TAC4 TAF6 TAFA3 TANGO2 TARS1 TAS1R1 TAS1R3 TATDN3 TBC1D31 TBC1D4 TCF3 TCHH TCHHL1 TDO2 TECTA TEKT3 TEKTL1 TEP1 TEX14 TEX19 TEX26 TEX35 TFEC TG TGFBR3 TGM4 TGM6 THBS4 THEM5 THNSL1 THNSL2 TIAM2 TIGD4 TIGD6 TINAG TJAP1 TLDC2 TLR10 TLR5 TM9SF1 TMC2 TMC3 TMCO4 TMEM107 TMEM134 TMEM143 TMEM144 TMEM14B TMEM171 TMEM175 TMEM177 TMEM209 TMEM216 TMEM217 TMEM239 TMEM243 TMEM26 TMEM270 TMEM43 TMEM59L TMEM71 TMEM82 TMEM86B TMIE TMPRSS11B TMPRSS15 TMPRSS3 TMPRSS6 TMPRSS7 TMT1B TNFRSF10C TNN TNNI3K TNXB TOGARAM2 TOM1L1 TOR1AIP1 TOR2A TPO TPR TPRA1 TPRG1L TPSD1 TPT1 TRAK2 TRANK1 TRAPPC2L TRAPPC4 TREM2 TRIM11 TRIM16 TRIM17 TRIM22 TRIM4 TRIM40 TRIM45 TRIM48 TRIM49C TRIM51 TRIM59 TRIML1 TRMT10B TRMT2A TRPA1 TRPM1 TRPM2 TSLIG3C TSSK4 TTC12 TTC16 TTC23 TTC3 TTC31 TTC38 TTLL13 TTLL2 TTLL3 TTLL6 TTN TUBA3E TUBD1 TULP2 TVP23C TYRP1 U2AF1L4 UBA52 UBA7 UBD UBE2W UBR4 UBXN11 UCMA UCP3 UGT1A10 UGT1A3 UGT1A5 UGT1A6 UGT1A8 UGT2A1 UGT2B10 UGT2B17 UGT2B28 ULBP1 ULK4 UMODL1 UNC45A UNC5B UNC93A UPB1 UPK1A UPK3A UPP1 UPP2 UROC1 USP44 USP45 USP50 USP6 UTP14C VEGFB VEZF1 VIL1 VILL VKORC1 VMA12 VMO1 VPS35L VRK1 VWA2 VWA3A VWA3B VWA7 WASHC2C WBP2NL WDR27 WDR53 WDR64 WDR72 WDR75 WDR90 WDR93 WFDC10B WFDC8 WNT3A WWOX XCR1 XIRP1 XKR9 XRRA1 YARS2 YIPF1 YIPF2 ZACN ZAN ZBBX ZBED8 ZC3H12C ZCCHC24 ZCWPW1 ZFP69 ZIM3 ZMYND15 ZNF100 ZNF101 ZNF106 ZNF117 ZNF124 ZNF14 ZNF154 ZNF155 ZNF175 ZNF180 ZNF211 ZNF215 ZNF223 ZNF225 ZNF226 ZNF227 ZNF229 ZNF25 ZNF257 ZNF277 ZNF280A ZNF3 ZNF30 ZNF302 ZNF311 ZNF334 ZNF335 ZNF343 ZNF396 ZNF415 ZNF417 ZNF418 ZNF419 ZNF426 ZNF429 ZNF433 ZNF439 ZNF44 ZNF440 ZNF442 ZNF443 ZNF461 ZNF470 ZNF474 ZNF479 ZNF486 ZNF491 ZNF493 ZNF506 ZNF510 ZNF528 ZNF530 ZNF544 ZNF552 ZNF563 ZNF564 ZNF57 ZNF571 ZNF585A ZNF586 ZNF587 ZNF599 ZNF600 ZNF611 ZNF626 ZNF648 ZNF655 ZNF660 ZNF662 ZNF665 ZNF677 ZNF678 ZNF679 ZNF681 ZNF682 ZNF69 ZNF701 ZNF705G ZNF716 ZNF721 ZNF726 ZNF730 ZNF737 ZNF738 ZNF749 ZNF763 ZNF765 ZNF772 ZNF780B ZNF782 ZNF790 ZNF804A ZNF813 ZNF814 ZNF816 ZNF83 ZNF831 ZNF841 ZNF844 ZNF845 ZNF846 ZNF85 ZNF852 ZNF860 ZNF878 ZNF90 ZNF91 ZNF92 ZRANB3 ZSCAN16 ZSCAN31 ZSCAN9 ZSWIM1 ZYG11B

Column: 44319_2025_500_MOESM3_ESM.xlsx-nonessential_genes_studies-Narasimhan_PMID_26940866
Genes (749): ABCA13 ABCA7 ABCC12 ABCG1 ABCG2 ABCG4 ABHD15 ACIN1 ACKR2 ACSM3 ADAM2 ADAM33 ADAMTS8 ADCY10 ADGRD2 ADGRE2 ADGRF3 ADGRF4 ADGRG7 ADIG ADORA3 ADPRHL1 AEBP1 AFP AGER AGR3 AHI1 AIF1 AKNAD1 AKR1B10 AKR1D1 AKR1E2 ALDH1L2 ALDH6A1 ALK ALPK1 ALPK3 ANGEL1 ANGPTL6 ANKDD1B ANKK1 ANKLE1 ANKRD30A ANKRD30B ANKRD31 ANKRD33 ANXA4 AP1G2 APBA3 APCDD1L APOBEC3G APOL3 ARGFX ARHGEF26 ARHGEF38 ARID4A ART3 ART4 ASB16 ASIC5 ASPN ASPSCR1 ATF5 ATG2B ATMIN ATP12A ATP2C2 ATP8B3 ATR ATRN AVIL AVPI1 AXDND1 BAG1 BBOX1 BCO1 BCO2 BCR BDKRB2 BDNF BHLHE40 BHMT2 BNIP5 BORCS8-MEF2B BPIFB3 BROX BTN3A3 C10orf67 C10orf90 C12orf57 C16orf86 C16orf89 C16orf90 C18orf63 C1QTNF3 C1QTNF8 C1QTNF9B C1orf146 C1orf167 C3orf49 C3orf52 C3orf62 C5orf34 C9orf50 CA13 CALHM1 CALHM2 CAMP CAPN12 CAPS2 CATSPERT CCDC125 CCDC138 CCDC141 CCDC17 CCDC171 CCDC18 CCDC191 CCDC57 CCDC60 CCDC7 CCDC74B CCDC78 CCDC81 CCDC9B CCKAR CCNC CD164 CD177 CD207 CD27 CD33 CDADC1 CDC20B CDH13 CDH26 CDK11A CDK15 CEP57L1 CEP63 CEP78 CFAP144 CFAP251 CFAP92 CFAP95 CFAP96 CFHR2 CHIT1 CHLSN CHRNA5 CHTF18 CIB3 CIBAR2 CIMAP2 CIROZ CLCA2 CLEC4F CLIP1 CLN3 CLU CNBD2 CNOT6 CNTRL COCH COL1A2 COL22A1 COL6A2 COL6A5 COL6A6 CORO1C COX7A1 COXFA4L3 CPO CROT CRP CRYZ CSRP2 CSTPP1 CTRL CTSE CTSL CTSW CWC27 CWH43 CYP2C9 CYP2D6 CYP3A4 DBF4B DCDC1 DCHS1 DCSTAMP DCTN2 DCTN5 DDO DDX52 DDX60L DECR1 DEFA4 DENND2D DENND5B DFFB DHX58 DIPK1C DLK2 DMTF1 DNAH14 DNAH7 DNAI2 DNAI4 DNAI7 DNAJA4 DNAJC15 DNASE1 DNHD1 DPEP3 DPM2 DPY19L4 DPYD DRAM2 DRAP1 DTNBP1 DUOX2 DUSP11 DYRK4 DYSF DZANK1 EBF2 ECHDC3 ECI2 EFCAB13 EFCAB5 EFCAB6 EME1 ENPEP ENTPD2 EPHA6 EPYC ERMARD ESYT3 ETFBKMT EXOC6 EXPH5 FABP1 FAM114A2 FAM149A FAM185A FAM222A FAM227B FAM81B FBXO16 FBXO40 FBXO7 FCHSD1 FCRL6 FFAR2 FGF6 FHAD1 FLACC1 FLG FLG2 FN3K FNDC7 FRMD4A FRYL FSIP2 FYB2 GABPB1 GARIN1B GBGT1 GBP4 GCA GCNT3 GFRAL GHRHR GIMAP2 GIPR GJB2 GJB4 GJB7 GJD4 GLI2 GLIPR1L1 GML GOLGA3 GOLGA4 GPATCH2 GPATCH2L GPNMB GPX7 GRK4 GRK7 GSTM4 GSTM5 GTF2H1 GYS2 GZMA H4C8 HAO1 HEATR5A HEPACAM2 HINT3 HMCN2 HMMR HORMAD2 HOXA9 HRG HSD11B1L HSD17B13 HSD17B14 HTR2B HTR3D HTR3E ICA1L ICAM3 IFFO1 IFI27L1 IFI30 IFI44L IFITM10 IGSF10 IL33 IL36B IL4R IMPACT IQCH ITGA4 ITGB3BP ITIH2 ITIH3 ITPRIPL1 JMJD4 KIAA0319 KIAA1586 KIAA1671 KLHL25 KLK14 KRT13 KRT4 KRT76 L1TD1 LAIR2 LAMB4 LARGE2 LASP1 LAYN LCE2A LDHB LIFR LIMS1 LINGO4 LMNTD2 LONP2 LPAR1 LRCH3 LRRC17 LRRC69 LRRC8B LRRIQ1 LRTM1 LRTOMT LSP1 LTBP1 LY75-CD302 LYSMD4 LYZ MAB21L3 MAD2L2 MALRD1 MAMDC4 MAML2 MAMSTR MCOLN3 MCUR1 MEAK7 MEF2B MELK METTL24 MGST1 MICAL2 MICB MIGA2 MKI67 MLF1 MLH1 MLNR MMEL1 MMP1 MMP25 MMRN1 MNDA MOGAT1 MORC1 MPPE1 MRNIP MRO MROH2A MROH2B MRPL4 MRTFB MS4A12 MS4A14 MS4A18 MSRA MSS51 MTHFD2L MTHFSD MTNR1A MTUS1 MUC19 MYCBPAP MYH1 MYO1A MYO3A MYRIP NAALAD2 NDUFA5 NDUFB9 NDUFV3 NEB NEIL2 NENF NETO2 NF1 NFE2L3 NGDN NHERF1 NIBAN3 NIPSNAP3A NKD2 NLRP1 NLRP13 NLRX1 NME8 NOC4L NOP16 NOTCH4 NOXA1 NPAS3 NPC2 NRAP NRG4 NUDT8 NUP43 NXPE2 OAS2 OAS3 OBSCN ODAD2 ODAM OGFRL1 OLFML1 OPA3 OPRPN OSBPL3 OSBPL8 OSGIN1 OVCH1 OXGR1 OXNAD1 P2RX5 PAAF1 PABPN1L PALLD PAQR7 PBX4 PCDHA11 PCDHA8 PCDHGA10 PCDHGA12 PCDHGA5 PCDHGA7 PCGF3 PDE11A PDE6A PDIA2 PDIA6 PELP1 PERM1 PHPT1 PI15 PIGG PIK3C2G PILRA PILRB PKD2L1 PLA2G3 PLA2G4B PLA2G4C PLA2G4D PLA2G7 PLD2 PLEKHG6 PLEKHG7 PLK5 PLSCR5 PM20D1 PMP22 PNPLA1 POFUT3 POLQ POMGNT1 PPAN PPP1R9A PRB1 PRDM15 PRDM9 PRDX1 PRICKLE4 PRIMPOL PROCR PRODH2 PROX2 PRR19 PRSS50 PSRC1 PTGIS PTH2R PTPN21 PTTG1IP PUS1 PUS7L PXMP2 RAB44 RAB5IF RABEPK RAD54L RANGRF RDH5 RESF1 RETSAT RGL3 RGS11 RGS12 RGS3 RGSL1 RHEX RIGI RIPK3 RLIG1 RO60 ROS1 RPTN RSAD2 RTCB RTP1 RUFY4 SACK1C SAG SAMD9 SASS6 SBK2 SCGB2B2 SCML4 SCNN1A SCNN1D SDCBP SDR16C5 SEC14L5 SELENOO SELP SERPINA10 SERPINB11 SERPINB13 SERPINB3 SFI1 SFXN5 SH3BGR SH3YL1 SHB SHISA3 SIGIRR SIGLEC1 SIGLEC5 SKOR1 SLC13A1 SLC15A3 SLC15A5 SLC22A25 SLC24A1 SLC25A41 SLC27A3 SLC2A11 SLC39A2 SLC39A9 SLC43A1 SLC4A11 SLC5A10 SLC5A4 SLC6A13 SLC7A4 SLC9C1 SP110 SPATA31E1 SPATA31G1 SPATA46 SPATS1 SPMIP11 SPTBN5 STAB2 STARD4 STK16 STK33 SULT1C2 SUN3 SYCE1L SYNE1 SYNM SYT8 SYTL3 TAAR2 TAC4 TACC2 TAS1R1 TCF3 TCHHL1 TEKT3 TEP1 TGM4 THBS2 THNSL1 THTPA THYN1 TIAM2 TIFA TIGD4 TIGD6 TIMD4 TINAG TLR10 TMC2 TMC3 TMC8 TMED3 TMEM102 TMEM134 TMEM14B TMEM171 TMEM175 TMEM247 TMEM39B TMPRSS12 TMTC2 TNN TOR1AIP1 TPGS2 TRAT1 TRDN TRIM15 TRIM16 TRIM4 TRIM50 TRIM65 TRNT1 TRPM1 TRPV2 TTC12 TTLL13 TTLL2 TTLL6 UBA7 UBE2T UBFD1 UGT1A4 UGT1A6 UGT3A1 UNKL UPB1 USP28 USP29 USP45 USP50 VAT1L VILL VSTM2L VTCN1 VWA3B VWA5B1 VWDE WDFY4 WDHD1 WDR27 WDR64 WDR87 WDR90 WHRN WWOX XDH YIPF1 YLPM1 ZAN ZBBX ZBP1 ZBTB24 ZCCHC24 ZEB2 ZFP30 ZFP64 ZGRF1 ZHX3 ZMYND15 ZNF100 ZNF101 ZNF114 ZNF142 ZNF154 ZNF175 ZNF208 ZNF266 ZNF28 ZNF285 ZNF30 ZNF302 ZNF343 ZNF396 ZNF440 ZNF446 ZNF486 ZNF491 ZNF506 ZNF528 ZNF544 ZNF547 ZNF552 ZNF556 ZNF559 ZNF563 ZNF571 ZNF655 ZNF732 ZNF747 ZNF749 ZNF763 ZNF772 ZNF780B ZNF786 ZNF804B ZNF813 ZNF814 ZNF844 ZNF845 ZNF875 ZNF880 ZNF90 ZNF92 ZNF99 ZSCAN16 ZSCAN18 ZSCAN31 ZSCAN9
